Source: Rummagene, which extracts columns of genes from supplementary tables. Genes are given as human symbols even where the study used another organism, and not in the table's order.

Genes (659): ABCA5, ABCA9, ABCB1, ABHD6, ACAP1, ACOT4, ACSF2, ADAMTS15, ADAMTSL3, ADCY6, ADPRHL1, ADRA2B, ADRB2, AEN, AFF3, AGPAT4, AIM2, AK1, AKAP11, AKAP12, AKAP5, ALDH3B1, ALDH7A1, ALKBH3, ALOX5, ALOX5AP, AMOTL1, ANGPTL6, ANKIB1, ANKRD11, ANKRD62, ANKRD9, AOX1, APOC2, APOC4, APOM, ARHGAP15, ARHGAP20, ARHGAP21, ARHGAP24, ARHGEF10, ARK2C, ARL11, ARNT2, ARSG, ASCL1, ATAD3C, ATP13A3, ATP6V1E2, ATP9B, AXIN2, B3GALT4, B4GALT6, BAIAP3, BASP1, BATF, BBS5, BCAR3, BCDIN3D, BCL2L10, BCL9, BIK, BLK, BLMH, BMP3, BMP7, BMP8B, BNIP3, BRD1, BSPRY, BTBD3, C14orf132, C16orf54, C1orf115, C1orf216, C2orf76, C8orf88, CA8, CALHM1, CARD11, CCDC141, CCDC144A, CCDC152, CCDC68, CCNI2, CCNY, CD180, CD2AP, CD5, CD9, CDC42BPB, CDC5L, CDC6, CDK4, CDK6, CEACAM21, CELSR1, CENPV, CEP15, CEP164, CEP68, CEP85L, CFAP20DC, CHCHD6, CHD9, CHDH, CHMP7, CHST6, CLEC17A, CLIP4, CLMN, CLN8, CLNK, CLPX, CLU, CNPY3, CNR2, COL19A1, COL9A2, COL9A3, CORO6, CRY1, CRYM, CSTA, CTDSP2, CTSF, CTTNBP2, CXCR5, CXXC4, CXXC5, CYB5R2, CYP2J2, CYSTM1, DAAM1, DAB1, DAPP1, DBNDD1, DCLK1, DCUN1D3, DDX1, DDX43, DEGS2, DENND2D, DGKA, DGKD, DHCR24, DHRS11, DISP1, DMRTA1, DNAAF9, DNALI1, DNMBP, DOK2, DPEP2, DTHD1, DTX3, DUSP14, DUSP23, EBF1, ECH1, EEF2K, EIF5A2, ELF1, ELOVL4, ELOVL5, EPB41L1, EPB41L3, EPS8, EPS8L2, ESCO1, ETNK2, EVC, EXOC6B, EXPH5, FAAH, FAM149A, FAM168A, FAM174B, FAM50B, FAM53A, FAM78B, FAM81A, FAM90A1, FAR2, FBRSL1, FBXL4, FBXO10, FBXO27, FCER2, FCRLA, FERMT1, FIGNL2, FJX1, FMOD, FOS, FOXD1, FOXG1, FOXN3, FRK, FRYL, FRZB, FUZ, GALNT11, GAS2L3, GATAD2A, GCNT2, GCNT3, GGT7, GLS2, GLYATL2, GMEB2, GNG7, GNPNAT1, GPR132, GPR25, GPRC5C, GPX7, GRIK3, GTSF1, HHEX, HIBADH, HIC1, HIVEP2, HLA-DPB1, HLF, HOOK1, HOXC10, HOXD3, HP1BP3, HS3ST1, HTRA3, HUNK, HYI, ID2, ID3, IER3, IER5, IGF1R, IGSF9B, IL10, IL18RAP, IL22RA1, IMMP2L, IMPACT, INA, INSM1, IRAG2, KANK1, KANK2, KBTBD11, KCND2, KCNE1, KCNH8, KCNJ14, KCNN4, KCNQ1, KHDRBS2, KHDRBS3, KIAA1614, KIF16B, KIF5A, KIFC1, KL, KLF11, KLF7, KLHL25, KLHL29, KLHL35, KLHL42, KSR2, L3MBTL1, L3MBTL4, LCK, LDLRAD4, LHFPL2, LILRA4, LIMD1, LINGO3, LPAR5, LPIN2, LPL, LPP, LRIG1, LRRC8B, LRRK1, LRRK2, LRRN1, LY75, LZTS2, MACIR, MAFK, MAMDC4, MAML3, MAP1S, MAP2, MAP7, MAPK15, MAPK6, MBTD1, MCF2L, MCOLN3, MED1, MED12L, MEOX2, MEST, MFAP3L, MGMT, MICU3, MIXL1, MMP11, MNS1, MSC, MYH10, MYLK3, MYO18B, MYO1E, MYO3A, MYO5C, MYT1, NAB1, NAGLU, NAPSA, NBEA, NEIL3, NEK5, NETO1, NGEF, NHLRC1, NINL, NKX3-1, NLRP6, NMD3, NMNAT1, NPR1, NPTX1, NRBF2, NSUN6, NSUN7, NUMA1, OCA2, ONECUT2, OPN3, OTULIN, P2RX1, PACSIN2, PAG1, PAIP2B, PAK2, PAQR7, PARD3, PARD6G, PARM1, PARP15, PARP16, PATL2, PAX9, PCGF3, PDCD7, PDE7B, PDLIM1, PDLIM2, PEAK1, PELP1, PEX6, PHLPP1, PHTF1, PIGV, PIK3CA, PITPNM2, PKD2L1, PKD2L2, PKP3, PLBD1, PLCG2, PLCXD3, PLD5, PLEK2, PLEKHA1, PLEKHA6, PLEKHA7, PLEKHG1, PLEKHH1, PLEKHH2, PLK2, PLXNA1, PNMA1, PNMA2, PNN, PNOC, PODXL2, POU4F1, PPFIBP2, PPM1L, PPP1R3E, PRKAA2, PRKCZ, PROX1, PRPSAP2, PRR18, PRR19, PRTFDC1, PSD3, PTH2R, PTP4A1, PTPN7, PTPRG, PYGO1, QNG1, RAB25, RAB27A, RAB30, RAB32, RAB3B, RAB3C, RAB7A, RABGAP1L, RAD54B, RALGPS1, RALGPS2, RAPGEF5, RARG, RASAL1, RASL10B, RAVER2, RB1, RBM11, RBM47, RBP7, RCAN3, RCBTB1, REM2, RGS17, RHOBTB2, RIC8B, RIMS3, RINL, RNASEH2A, RNF130, RNF144A, RNF175, RPN1, RPP25, RPS6KL1, S100A2, S100A6, S1PR4, SACK1D, SACK1H, SAMD13, SAMD5, SATB2, SCAMP5, SCIN, SDC4, SDK2, SEC16B, SEL1L3, SEMA4B, SERPINA5, SFMBT1, SFN, SFRP1, SFXN1, SGMS2, SGPP1, SH2B3, SH2D4A, SH3BGRL2, SH3BP4, SH3BP5, SIAH1, SIPA1L3, SLC16A4, SLC16A5, SLC23A2, SLC2A13, SLC4A7, SLC7A1, SLC9A2, SLCO4C1, SLFN12, SMAD4, SMIM14, SMYD5, SNCAIP, SNN, SNTB1, SNX19, SOCS6, SOX8, SPR, SPRY2, SSH3, ST14, STAMBPL1, STAT5A, STAT5B, STK32B, STK32C, STOX2, STX7, SV2C, SVIL, SVIP, SYTL1, TAF7, TAOK3, TAS1R3, TBC1D12, TBC1D9, TBL1XR1, TCEA3, TEC, TES, TGFBI, TGFBR3, TGIF1, THNSL2, TIGD2, TIGIT, TIMELESS, TIMM22, TIMM50, TLK1, TMED9, TMEM14A, TMEM154, TMEM63A, TMEM9, TNFRSF10A, TNFRSF13C, TNS3, TOM1L1, TRAF1, TRAF2, TRERF1, TRIM44, TRIM61, TRMU, TRPS1, TSPYL5, TTC12, TUNAR, TXK, TXLNB, TYW2, UBXN10, UGGT2, UGT8, UNC5C, UQCC4, USP44, USP49, VAMP3, VANGL1, VASH1, VIPR1, VPS37C, VRK1, VSIG10, WASF3, WBP2NL, WNT3, WSCD1, XYLB, YEATS2, YES1, ZAP70, ZBED4, ZBTB12, ZBTB17, ZBTB34, ZBTB38, ZC3H7B, ZC3HAV1L, ZCCHC14, ZCCHC8, ZFP2, ZFP28, ZFP3, ZFP37, ZFP90, ZGLP1, ZHX2, ZIK1, ZKSCAN4, ZMIZ1, ZMYND10, ZNF132, ZNF134, ZNF154, ZNF165, ZNF180, ZNF212, ZNF215, ZNF217, ZNF223, ZNF229, ZNF230, ZNF233, ZNF235, ZNF236, ZNF257, ZNF284, ZNF287, ZNF300, ZNF311, ZNF329, ZNF331, ZNF347, ZNF35, ZNF350, ZNF354C, ZNF362, ZNF395, ZNF396, ZNF418, ZNF426, ZNF433, ZNF461, ZNF470, ZNF471, ZNF486, ZNF491, ZNF492, ZNF501, ZNF518B, ZNF528, ZNF532, ZNF556, ZNF57, ZNF572, ZNF578, ZNF582, ZNF599, ZNF625, ZNF629, ZNF649, ZNF660, ZNF677, ZNF69, ZNF697, ZNF710, ZNF714, ZNF75A, ZNF782, ZNF787, ZNF793, ZNF804A, ZNF813, ZNF835, ZNF841, ZNF844, ZNF878, ZNF879, ZNF880, ZSCAN23, ZSWIM1, ZYG11A
Column: 41467_2022_34642_MOESM4_ESM.xlsx-Supp_data_5-Unnamed_85
Caption: Supplementary Dataset

Genes (231): A4GALT, AASS, ABCA3, ACOT7, ADM, AGPAT3, AGPAT4, AIRE, AMZ1, ANKRD23, ANKRD39, ARHGAP23, ARHGEF10, ARHGEF18, ARRDC5, ATP8B1, B3GALT4, B4GALNT1, BMPR1A, BPNT2, C19orf18, C1orf21, C2orf42, C5orf58, CBLB, CBS, CCDC141, CCDC154, CCDC92, CCND1, CCSER1, CD38, CDC42EP2, CDK4, CELSR3, CLEC1A, CLVS1, CREB5, CSF2RB, CSNK1G2, CUBN, CUEDC1, CUZD1, CYP1B1, CYTL1, DAB1, DAD1, DBH, DEGS2, DENND2A, DISP1, DLGAP4, DNAH8, DNAJC5B, DNASE1L2, DNPEP, EIF2S2, ELFN2, ELK3, EPHA4, EPHB6, ESR1, EXD3, EXOC3L2, EXOSC4, FAM110B, FAM24B, FFAR2, GATAD2A, GDPD5, GFUS, GIMAP4, GLP2R, GLYATL1, GNA15, GNG7, GNMT, GPR132, GPR19, GPRIN3, GRAP2, GRIN2B, GULP1, HAPLN3, HDAC4, HECW2, HLA-DOA, HMCN1, HMSD, HOXA9, HOXC4, IFI44, IL1R1, IL1R2, IL26, IQSEC1, IRF2, ITPRIP, JAKMIP2, KBTBD11, KLF3, KLHL29, KLK1, KSR1, L3MBTL4, LAD1, LOXL1, LPP, LRRC66, LRRN1, LYRM9, MAP2, MEIKIN, MGMT, MOB3B, MPP7, MPV17, MT1M, MYH3, MYH9, MYO1F, MYO3A, MYO7B, NACC1, NFAM1, NINL, NRXN3, OR10AD1, OSBPL3, PAG1, PCDH12, PDE4D, PDGFB, PDIA4, PDXK, PECAM1, PEX12, PHLDA1, PKDREJ, PKNOX2, PLCH2, PLCL2, PLD5, PLEKHG3, PLEKHG7, PLIN4, POLRMT, POMGNT2, POU3F1, PRDM8, PRICKLE2, PRR5L, PSMD3, PTPN4, RAPGEF5, RBL2, RBM44, RBM47, RBM5, RIN1, RNF144A, RPH3AL, RPN1, RSAD2, RUNX3, S100B, S100Z, SAMD3, SBNO2, SCML4, SCN4A, SCN8A, SEC31B, SECTM1, SELP, SEMA6A, SEMA6D, SESTD1, SFMBT2, SFRP2, SGMS1, SH3BP4, SLC16A7, SLC19A1, SLC25A42, SLC38A9, SLC8A1, SNX25, SOX5, SPSB1, STAT5B, SULT1B1, SVIL, TACC1, TEAD1, TFB1M, THEMIS, TIAM1, TJP3, TLR2, TMCO4, TMEM229B, TNFRSF9, TNXB, TRERF1, TRIM27, TSPAN18, TWIST1, UTRN, WDR49, ZBTB20, ZBTB46, ZFP2, ZHX2, ZMIZ1, ZMYM6, ZNF229, ZNF366, ZNF404, ZNF423, ZNF471, ZNF516, ZNF517, ZNF558, ZNF578, ZNF699, ZNF793, ZNF80, ZNF831, ZNF835, ZSCAN23
Column: 41467_2022_34642_MOESM4_ESM.xlsx-Supp_data_6-Unnamed_85
Caption: Supplementary Dataset

Genes (215): ABCA6, ABCA9, ADGRG5, AGPAT5, AHI1, AK9, AMH, ANGPTL3, ANKRD13B, ANKRD16, ANKRD33B, AP1S3, ARHGAP44, ARRDC1, ATP10B, BCL6, BLNK, BORCS8, BRSK1, BTLA, C2orf81, C3orf52, CACNB2, CCDC102A, CCDC28B, CCDC68, CCDC88A, CD200, CDIP1, CDK6, CDR2, CELSR1, CHN2, CLEC19A, CLNK, COL9A2, CPVL, CRACR2B, CUX1, CYB5R1, DCLK2, DENND3, DNMBP, DOCK7, DRC10, EBF1, EHMT1, ELL3, EML6, ENTPD4, EPS15L1, EPS8L2, ESYT1, FAABTP, FADS3, FAM169A, FBXL20, FCER2, FCMR, FGD6, FGF2, FIG4, FRMPD3, GADD45A, GCLC, GCSAM, GGT7, GMDS, GPAT4, GPM6A, GRAMD1C, HACD1, HEATR5B, HPS4, HTR3A, IGSF3, IL24, IMMP2L, INPP5F, IRF8, IVD, KCNMB4, KDM4B, KHDRBS2, KLHL6, KLK2, KSR2, LACC1, LILRA4, LILRA5, LMO2, LOXL2, LPXN, LRCH1, LRRN1, LRRN3, LTK, MAP2, MAP3K7CL, MAP4K4, MAPRE2, MED12L, MEF2B, MEIS2, MET, METTL8, MGAT3, MICAL1, MILR1, MKNK2, MS4A4E, MSI2, NCALD, NDRG4, NEK10, NFATC4, NIN, NOSIP, NUBPL, OSBPL3, OTULIN, OVOL1, P2RX1, P2RY10, PAG1, PAX9, PHEX, PHTF1, PIGR, PIK3C2B, PITPNM2, PNOC, PPM1L, PRAG1, PRDM15, PRKCB, PRKCZ, PTCH1, PTK2, PTK6, PTPN22, PTPN6, PTPN7, PTPRB, PTPRQ, QTMAN, RALGPS1, RASGRP1, RCE1, RFT1, RFTN1, RGS13, ROR1, SAMD12, SCARB1, SEMA4A, SERINC4, SETD7, SFMBT1, SFTPB, SGPP1, SH2D3C, SIAH1, SLC1A1, SLC22A15, SLC23A2, SLC25A44, SLC35C1, SLC39A12, SLC4A7, SNTA1, SNTB1, SNX18, SNX22, SORL1, SOX4, SP4, SPATA18, SPTBN2, STK39, STS, STUM, STX7, SUSD1, SYT11, TBC1D8B, TEC, THAP2, TLK1, TLR7, TMCC3, TMEM268, TOP6BL, TRANK1, TRERF1, TRIM72, TUBB2B, UNC119, USP12, VGLL4, VSIG10, WDR11, WDR17, WDR91, WNK4, WNT3, WSB2, XPNPEP1, YBX3, ZBTB24, ZBTB34, ZC3H10, ZDHHC8, ZNF236, ZNF516
Column: 41467_2022_34642_MOESM4_ESM.xlsx-Supp_data_9-Supplemental_data_9_Relative_expression_level_for_the_215_genes_in_the_CLL-derived_RS_signature_versus_DLBCLs-like_RS
Caption: Supplementary Dataset

Paper: PMC9852595
